Source: Rummagene, which extracts columns of genes from supplementary tables. Genes are given as human symbols even where the study used another organism, and not in the table's order.

Genes (2114): PNPT1, GRPEL2, EIF4EBP2, MIGA1, MTSS1, TPP2, N4BP2L1, VPS13A, BRIP1, SLC30A5, VPS37A, LPIN1, CEP44, ARL13B, HSPA14, ZNF550, NAPG, CEP83, ATM, TRIM44, GTF2E1, CAPN7, DCPH1, ZNF180, MTAP, CLOCK, SLC39A8, VPS41, RAB3GAP1, MPHOSPH9, ZNF621, TRIM37, COG3, ADD3, HACE1, NEK7, RBBP9, ATP6V0A2, ELK4, USP14, HECTD2, RALGAPB, FARP2, CLCC1, CSNK1A1L, KLHL27, TRIM24, DNAJB4, ATP2A2, COL19A1, FBXO28, SNX19, ANK3, ZNF664, DNAJC21, TBCEL, LZIC, RAPH1, TASOR, SPRED1, HSDL1, FGD6, TMEM39A, ARID5B, EP400, ENTPD5, CDYL2, SCRN1, TOMM70, DCAF7, PUS10, USP45, TUBGCP4, ZNF892, SP4, DENND6A, POGLUT1, CGGBP1, PIK3R1, BTBD8, GFM1, RPRD1A, ZNF236, ANKRD26, SMC3, KMT2E, PTCD2, SPIN4, STX17, LRP12, FAM217B, AFF3, NCBP3, PCSK5, ZNF844, RAB39A, UHRF2, USP6NL, PRDM10, PRIMPOL, RYK, GPR15, VWA8, COX18, SLC5A3, ZNF322, GPATCH8, PI4K2B, TRAPPC6B, SLC35B4, CEP20, ZNF318, RUFY2, SLC25A30, MIA2, TXNDC16, RAPGEF6, DOCK7, HELZ, CRIM1, SIRT1, RNF144A, SDHC, EFCAB7, ZNF551, UBR1, VEZF1, CREBL2, SMARCA2, C18orf54, ASXL2, DDX52, TRMT1L, IPO8, UBLCP1, CFAP97, ZNF280C, PEX3, FERRY3, GABPA, BMPR1A, ZGRF1, PAWR, LNPEP, SERAC1, AP5M1, TET1, RAB22A, DNAJC16, MRE11, UBTD2, SKIL, ZNF154, ZNF557, PDE3B, EIF4G2, ZNF280D, TBC1D4, COG5, PLAG1, FRS2, ATRN, DCLRE1C, CLINT1, CNOT6L, ZWILCH, GANC, GOLT1B, AGO3, C21orf91, PATJ, KDM5A, CNST, ZNF107, RABGAP1L, PIGM, TCF12, ZNF780B, SERTAD2, NUP153, NANP, ANO6, EEIG2, RNF38, PABIR1, TNRC6A, MMS22L, DENND1B, SMG8, NDFIP2, EIF2AK3, RBM48, CRLF3, FZD6, ABRAXAS1, GPD2, PCMTD1, TAOK1, DNA2, TC2N, PLEKHA8, AP1S3, ANKRD44, ARFGEF2, MYSM1, GPRIN3, CPSF2, PEAK1, ARID1B, CRY1, SLC30A1, CDKN2AIP, TNFAIP3, ANKRD13C, TMEM64, KAT2B, RLIG1, SLC35F5, ZNF569, FASTKD3, EFHC2, EDEM1, ATP8A1, TMEM106B, SLC39A6, ERCC6, CARF, RETREG1, NUS1, TNFRSF10A, RPEL1, SEPSECS, DMD, SGTB, DDX18, TOB1, GPR135, MRPL42, B4GALT6, OMA1, PHKB, WWP1, DDI2, RFC5, EEF2K, ANKRD46, TOPBP1, CSNK1G1, DARS2, SCYL3, DLG1, SLC44A1, GAN, KIF27, ATP10D, ZNF718, MTREX, UBA6, BANK1, GOLPH3L, PDIK1L, CPLANE1, PDE12, TMEM267, ZNF701, MTMR1, SLC36A4, STAG2, PDHX, LRRCC1, SRP72, UBR5, ZFP1, HSD17B4, ICA1L, USP1, SAMTOR, ANKRD50, CCDC15, UBXN4, USP38, ATF2, TRPS1, ARL6IP6, BAG5, TAF1B, BZW1, MAP4K3, MKRN2, DENND4A, RIMOC1, EIF5A2, NFYA, PGGT1B, BTBD7, CCNYL1, TWSG1, YTHDC2, TTC33, LRIF1, ANKRA2, ZCCHC8, PRKAG2, PDP2, COMMD2, MFAP3, TRAM1, TRAPPC8, RABEP1, SLC35A3, SESN3, DSTYK, ZNF681, CAPN2, RAB3IP, NHLRC2, SPIN1, LRIG2, STARD4, CCDC82, DOCK10, PANX1, ZNF92, CIP2A, FMO5, SMC5, DMXL1, ANKRD17, ZCCHC14, FASTKD2, ZNF140, ARHGAP11B, ECT2, FYTTD1, SLC26A2, DYNC2H1, TYW5, SMIM13, C4orf46, ARL15, SMURF2, APPBP2, ZBTB33, MORC3, PTPN13, MCM8, ABCD2, SCN3A, FNIP2, PIK3CG, CEP170, TRAK2, WDR48, CYSLTR1, MMUT, TBC1D32, FRYL, ZHX1, BIRC3, VPS13C, C3orf38, UBE3C, ZNF100, CLASP2, CHM, ZBTB41, SERPINB9, XPO1, HEATR5A, SLC18B1, CPSF6, YTHDC1, ZNF585A, NEK1, ZNF616, ERCC6L2, ZNF845, JRK, PPARA, RAD21, TOP2B, RAB6D, DHFR, PANK3, SRSF1, RNGTT, AMMECR1, ZNF257, TADA1, FGFR1OP2, KMT2C, LMBRD2, SETBP1, ARHGAP12, RSF1, B3GNT2, LDLRAD4, ZNF518B, KMT2A, ZNF28, MBD5, LY75, PALS1, ESCO1, PABIR3, PHC3, TTBK2, JADE3, GPAM, CELSR2, CALCRL, ZNF525, DUSP19, USP8, GOLIM4, PCDH9, PHTF2, LIMS1, ZNF260, NCOA7, FBXO11, USP44, ZNF611, CCDC121, MBNL2, UPRT, ZNF765, MREG, TNPO1, ATAD5, NIPSNAP2, DCUN1D1, MAML2, SMAD1, MTR, GTPBP10, UTP23, GPATCH2L, ZNF493, ZNF25, SMIM15, WNK1, BBS7, PRKD3, ESF1, FAM149B1, CRYBG1, SMAD5, USP34, TMEM182, USP12, NUP107, FBXW2, CTDSPL2, ATP7A, CLIC4, TLK1, FAM169A, SNIP1, RUNX2, ATP2C1, GEN1, KCTD6, PDXDC1, NCOA3, FANCM, FAM114A2, MAF, BLTP1, SMARCAD1, KLRC4, NBPF3, UFM1, ATXN3, ARID2, LRCH1, PHLPP2, SEC23A, SPAG1, CPNE3, ATMIN, MTO1, SLC10A7, HPS5, TRAPPC13, RAB11FIP2, BLTP3A, DCAF16, EHBP1, PRR11, QTRT2, FOXN3, IGIP, GALNT4, FBXO48, TAF5, LIN9, SOS1, AGGF1, SLF1, TMEM200A, WAPL, ANKIB1, RBM41, ZBTB10, ZFAND1, PUS7, ZNF182, RAB3GAP2, CHAMP1, HOOK1, MED28, CCNJ, THOC2, NEK9, CYP20A1, FBXO22, ACER2, PDCD6IP, ABHD13, CBFB, FMR1, SREK1, ELF1, OSTM1, ZNRF2, ZNF699, NREP, RFX3, MGA, SMG1, ZNF680, HEG1, HPS3, SACM1L, CTR9, AKAP11, OSBPL3, ATG2B, PROSER1, SRRM1, GNE, DGKH, EIF3A, CKAP2, ATE1, SACS, PRKAR2A, CHD7, MAST4, SLC33A1, CEP135, MRTFB, ITCH, DARS1, DPY19L4, ZNF879, SBNO1, ZFAND4, LAX1, ZNF615, ZNF609, RBAK, CEP120, DPY19L1, GALNT7, WDR47, DNM1L, KIF20B, CPOX, GPR180, KIF3B, TRAPPC11, PARP4, ZNF829, C6orf120, DR1, TGFBRAP1, G2E3, FAM199X, PHF6, ZNF225, ZNF426, CCAR1, AZIN1, DDX21, THAP6, ZNF264, LCORL, LRRC8D, ZBTB43, SLC25A16, PDP1, MCM9, THAP12, ZMYM4, TMEM135, TMEM192, NUP54, GTF2H1, ZC3H15, ARHGAP32, NOC3L, GARRE1, METTL15, SOCS4, LIG4, ZNF146, ZBTB44, FBXL3, SENP5, DCP1A, APOOL, SLC38A2, DYRK1A, LUZP1, DNAJC27, CEP192, FAM76B, SNAPC3, SCML1, ITPR1, SGO2, SERINC5, NECTIN3, MED17, CHD9, MAT2A, RB1, METTL14, SGMS1, PRRC2C, NNT, NAP1L2, COG6, NR1D2, SUZ12, MAP4K5, ZRANB1, PDCL, SINHCAF, SUCNR1, BCOR, PGM2L1, ATP13A3, EPB41L2, CYLD, PRKCI, UBR3, POGK, PPHLN1, RNF125, ZNF677, BLZF1, RADX, GPR75, ZNF326, MTMR12, AIDA, GCC2, KPNA3, SLFN5, KLHL36, ARMC8, FYCO1, ABHD18, MED21, FRRS1, SAV1, LSM14A, PPP2R5E, PMS2, UMAD1, KRAS, PALLD, CAAP1, MBNL1, L3MBTL3, LRRC37B, ARNT, PIGN, NLK, CNOT2, MCFD2, TAF1, CIPC, TRIM33, KIT, TMPO, APPL1, CCDC91, AVL9, MYBL1, SLC25A51, PPIG, PIGA, LANCL1, NIPBL, STAM, IPO7, STAU2, TMX3, SPIRE1, NUDT21, PREPL, SIK2, CEP162, ZMYM1, RUFY3, ATRX, ZNF468, CSPP1, ASB7, CCDC88A, PCBD2, KATNAL1, KLHL20, PPIP5K2, ARHGEF7, ANKRD12, KLF5, KDM3A, INPP4A, ARB2A, LEPR, MYO5A, AKAP9, CAND1, ABCB10, NAPEPLD, ZFAND6, ANGEL2, PIGK, CFL2, SGPL1, SLC38A9, HCFC2, SLF2, ZNF33A, HS3ST3B1, NRAS, DIS3, GOLGA5, FAM20B, IKZF3, ZNF639, IFT80, KANSL1L, ZNF614, SLC9A7, STYX, RPGRIP1L, USP31, INCENP, PER2, LACC1, PPP2R1B, GATM, PIAS2, SIKE1, CCDC50, ANP32E, CEP152, NUP160, IBTK, ZNF430, ETAA1, SWT1, ZEB1, FPGT, ZNF518A, SEC22C, ATP1B1, LYSMD3, RNF19A, INTS2, C6orf62, NUBPL, CNOT1, ESYT2, YWHAG, PCMTD2, ZNF138, MTX3, ZNF43, DHX40, ZNF638, MED1, TWF1, UEVLD, KLHDC10, SIAH1, PGM3, PDK1, TMEM131, THEMIS, AHCYL2, BIRC6, RNASEH1, PCNP, HEATR5B, ZNF737, SENP7, TCAIM, ZFP14, SLC30A9, DNAJC10, PURB, FBXL17, NDUFS1, QSER1, CCNG1, LPAR6, PMS1, PPFIBP1, ZMYM6, DNAJA2, BRI3BP, MANEA, CUL2, NMD3, ZMYM5, ZNF711, ARHGAP31, MTIF2, SANBR, RECK, ZNF519, FAM133B, AASDHPPT, RNFT1, KTN1, LMBR1, SCRN3, PRNP, RFX5, TAF4, ANKMY2, KBTBD8, CSNK1A1, TMEM170A, PKD2, EXD2, DNAL1, UVRAG, GP5, FAM13A, ASCC3, USP37, NCEH1, ITFG1, MINPP1, ZNF627, IPCEF1, ANAPC1, ZZZ3, HIVEP1, HSD17B12, ABRAXAS2, STT3B, PEX1, TFCP2, UBP1, TMEM38B, BTBD1, RPS6KA5, BICRAL, CAMK2D, GNL3L, HBS1L, ZBED4, HUS1, ZNF793, ETNK1, TNRC6B, PPAT, ADO, PLCL2, AP3B1, ZC3H11B, TBC1D5, TCAF1, RHBDD1, HERC1, WDR17, AHCYL1, ZNF141, HP1BP3, TSHZ1, OTUD4, ZNF436, USP53, AEBP2, XPR1, SGPP2, ZNF460, BRCA2, ZNF561, TICAM2, FIGNL1, TMEM184C, CEP97, PHACTR2, TES, SPRED2, VPS54, PAX5, ZDHHC21, FUBP3, SNX30, ZNF675, USP16, MEX3B, SLC9A6, ZNF529, NAA25, ACAD11, INPP5F, MINDY3, CUL5, USP28, CYP4V2, ATG14, PLCXD2, SRFBP1, API5, CUL4A, ZMYND11, PBLD, KLHL6, SLX4IP, TENT4B, PEG10, GIGYF2, NAA30, PPM1L, RO60, SLC25A46, KCTD3, LARP4, SOWAHC, PSME4, AMOT, HSPA13, SPICE1, ARSK, CDK14, ZNF283, OTUD1, SLC35E2B, GNPDA2, ATP11C, KIF3A, EDEM3, FBXO3, RB1CC1, STXBP5, LNPK, BTBD3, BAG4, SKP2, CYB5D1, GSTCD, PNPLA8, SCAF11, PHF3, ZNF624, MAPK8, RABGAP1, TMX1, TRPM7, GNG2, USO1, FOXN2, ERN1, CHML, SMAD2, WDR11, XPOT, PLCL1, JRKL, TBC1D19, CLCN3, UBASH3B, UFL1, PAN3, ZBED5, WDFY1, MSH3, SGPP1, UBE2Q2, ZNF573, MOB3B, PAPOLB, RMDN2, MAP9, LYRM7, MBTPS2, ZNF736, EAF1, ZNF432, SRSF10, ALG11, SESN1, KLHL9, TMEM245, PM20D2, DDX6, RAD54L2, GLCE, DUS4L, PLEKHA3, POLR1F, PWWP2A, ZNF347, ZBTB26, POMK, ZFR, ZNF510, TM2D1, MIB1, ING3, ANKRD28, ACADM, ZNF597, PTBP2, CWC22, PLXNA4, DTHD1, RAD50, DIS3L, CCDC117, ZSCAN20, NCR3LG1, LNX2, SNTB2, SECISBP2L, KMO, ZNF567, VIRMA, SYNCRIP, SYDE2, SCO1, SCAMP1, NR3C1, ZBTB39, TIMM23B, NAP1L3, TAB3, GALNT1, TERF1, CTTNBP2NL, PRICKLE1, ZC3HAV1, EXOC5, PAPOLA, SUN1, KLHDC1, ZFP3, ZNF254, TMEM68, FOXJ3, ALAD, XIAP, ZNF367, LZTFL1, ABCE1, CCDC18, SYNRG, KCNQ5, TMTC4, NBEAL1, ZBTB6, GBE1, HDAC9, PDS5A, UCHL5, UGGT1, LIMD1, SASH1, KIAA1143, LIN54, AASDH, MEX3C, BICD1, SIGLEC6, TOGARAM1, ZBTB38, C2orf69, BPNT2, LRP6, ENOX2, PAG1, MOB1B, UTP14C, ARHGEF6, CAPRIN1, ORMDL1, M6PR, CRYZL1, NPAT, ARMCX5, STX6, CLDND1, SSX2IP, AASS, RNF6, ERBIN, NOMO2, BDP1, TIAM1, KIN, NBPF12, MTM1, UBE4A, ZNF345, FAM135A, DTWD2, TFRC, LMAN1, TFAM, FNDC3A, ZNF543, CCDC47, NEK4, WDHD1, USP54, OPA1, RIOK3, CHD6, EML4, RFC3, GFPT1, AGL, OSBPL8, KCTD9, P2RY10, PPP6R3, GPR174, CCNG2, VRK2, AFAP1, ZNF12, CDK13, PABIR2, STK26, RNF170, PIK3C2A, TAF1D, AHR, FBXL4, DENND4C, HYCC1, PTGER2, KIF21A, STAG1, ZXDB, CDC27, CAMSAP1, ODR4, SLC41A2, ADNP, PRLR, MBTD1, MACROD2, NOL8, ABCC4, CDC5L, PHIP, GNPTAB, U2SURP, DBT, XYLT1, SMC6, ZBTB16, MTPAP, THUMPD1, ZNF302, DOCK11, YME1L1, MICU3, ZNF816, CNTRL, SLC16A7, PAFAH1B1, UBXN7, PURA, ZNF382, ZFP69B, C2CD5, SNTB1, BTAF1, FNBP1L, SLAIN2, TMEM168, ZNF644, ZNF721, FKBP14, ZNF669, ZNF407, MATR3, CENPC, ZNF85, SFMBT2, PIK3R4, CEP85L, FAM107B, BRMS1L, CARNMT1, SYNJ2, TRAF6, BARD1, GCNT1, UBN2, NEDD4, CDK5R1, SMAD3, PRPF18, DCK, SRGAP2B, SMC1A, WDR36, ABCD3, PPP4R2, ITPR2, TRNT1, MS4A1, HAUS3, WDPCP, TBC1D9, INO80D, ZBTB35, DDX46, RPRD2, RAP2A, LRP8, ASH1L, PLEKHM3, MIS12, ARL5A, TULP4, YAF2, SATB1, PPM1B, CCSER2, TTC21B, CNOT4, ZC3H7A, ERCC8, SLC25A40, ROCK2, ECPAS, PLEKHA2, AHNAK, USF3, USP33, HS2ST1, ZNF217, DIMT1, CREB3L2, CDKN1B, RNF168, FBXW7, CLIC5, HDX, ERAP1, RCN2, ATOSA, GCLM, ARID4B, VAMP7, PARP11, CNKSR2, CAMSAP2, OTULIN, BBS10, CSNK1G3, MAP3K7, LRRC8C, OXR1, LSM11, UTRN, KLHL11, RBM26, RAB2B, GLCCI1, SOCS6, PUM2, UBQLN1, ATAD2B, ZSCAN12, DAAM1, N4BP2, ZNF41, TRERF1, MAPK6, GCLC, XPO7, INPP4B, FER, NXPE3, PRR14L, EFCAB13, TAF1A, JMY, FCHSD2, COBLL1, KCTD20, ICE1, ZNF749, ZNF45, ALMS1, DIXDC1, PIBF1, TAS2R14, PCM1, ZYG11B, VAMP4, CEP295, DSC1, VPS4B, MOSMO, ANKRD33B, WDR44, ZNF37A, BEND4, IRAK1BP1, WDR7, NOM1, MSL2, MAGT1, MPP7, ZNF234, IKZF5, BLOC1S6, TRIM36, HERC4, WDR5B, EDRF1, CLCN5, HDGFL3, INSIG1, SELENOI, NXT2, S100PBP, EMSY, SLC2A13, ZNF626, PRPF40A, UHMK1, KLF3, GAPT, TRIM23, ATAD2, SEC63, ZNF91, TBCK, USP48, RNF103, INTS8, CERS6, C1GALT1, KLHL42, CNOT7, ZNF805, PCYOX1, NF1, ITGAV, FBXO34, ABHD17B, ACBD3, FASTKD1, ZFP92, DNAJC24, PRMT9, SON, ERCC4, KLHL24, TRMT13, FAM161A, LYPLA1, ADNP2, MYCBP2, LARP1B, DDX20, TRIM2, CNOT6, AHI1, SWAP70, USP24, CMTM4, ENPP4, NCKAP1, DDX42, TRUB1, XPO4, ZMAT3, ZNF605, METTL4, MSANTD4, IREB2, NRIP1, ATL2, KAT6B, IKZF4, ANKRD42, RASA1, DCUN1D4, GPD1L, ZSCAN23, BMPR2, ZNF546, POT1, MGAT2, KDM5B, MFSD6, RSPRY1, ZNF304, TMEM123, CDK8, DPP8, FBXW11, RINT1, NUP205, AMER1, ZNF619, MTERF1, MBLAC2, SLC35D1, SLC17A5, PRELID3B, ANGPT1, VPS35, ZNF292, PLEKHA1, STIM2, EIF2AK4, UST, SCAPER, KIF2A, VHL, RBBP6, ZDHHC20, C5orf24, CDC7, ZNF181, PSD3, G3BP2, LIN7C, ARFGEF1, ZNF268, FAM13B, VEZT, KCNA3, TXLNG, ZDHHC2, PAQR3, RORA, CD200R1, CMTR2, GTF2H3, LGR4, BCLAF1, SQLE, SLC39A10, OBI1, OCRL, IARS2, ZNF441, FBXW8, POM121, RMND5A, REL, PCNX4, MTMR2, WASHC5, CHORDC1, KIF16B, CASP8AP2, TUBE1, TMEM65, EIF5, NPC1, OSBPL9, DCAF17, NSD3, NEMF, GORAB, ZNF253, RABL3, IDE, GOLGB1, DST, GMFB, MLLT10, PSMD5, ATF7IP, REEP3, CASD1, MYO9A, KPNA5, CEP57L1, MED13, MDFIC, CHURC1, RAB12, FEZ2, SCYL2, CTNND1, HMGXB4, CD84, NARS1, SS18, RUNX1, ISOC1, NCBP1, NADK2, SHPRH, TTPAL, YES1, NUP155, AFG2A, SOX4, PIK3CA, MTOR, GGNBP2, ZSCAN29, TENT2, ZNF160, CEP350, EPC1, PPP2R5C, SLTM, PIKFYVE, CEP104, UBE3A, G3BP1, LRBA, CDK12, TNKS2, SLC25A32, ATG12, INVS, ZNF70, TMEM67, FBXO5, SEMA3C, ZNF440, ZNF532, BRD10, SLC35B3, SLC16A1, RPS6KA3, NCK1, LRRC57, PDLIM5, FSD1L, NHLRC3, NEDD1, IMPA1, CCR4, ZNF860, VPS13B, ATR, EBF1, PDE4D, TAF4B, HECA, SNRK, RANBP9, ZNF782, GLUD2, NUDCD1, GTF3C4, TM9SF3, GOLGA4, AP3M1, SRPK2, RNF214, PPP4R3A, SASS6, PRKAA1, GTF3C3, PRP4K, MTF2, PLS1, GXYLT1, TMTC3, SPAST, USP42, PHF20, PRDM2, BRAF, SCAI, RAB30, RCHY1, P2RY1, PRRC1, CBLL1, RCBTB1, MIS18BP1, DLAT, LTN1, ZNF124, HACD2, CTSO, ZNF678, AK9, AFF4, PER3, STRN3, RIC1, WASHC4, NFXL1, RREB1, EML5, PLEKHF2, ZNF623, SNRNP48, ZBTB2, CCDC186, ZNF780A, SLC4A1AP, POU2F1, HERC2, SLC12A2, COPB1, PTAR1, GDPD1, SCP2, SUCO, STXBP4, EPC2, DHX15, ERI2, HOOK3, ZBTB21, WDR20, ZNF197, RANBP2, ARCN1, BRCC3, PTPN22, PAXIP1, NEMP1, GOPC, NFAT5, PRKDC, SENP1, FKTN, ZNF761, REV3L, NT5DC1, ZRANB2, DHFR2, SLC11A2, NAA16, CD2AP, ZNF772, KLHL23, GPR82, PARG, GFM2, PTCH1, SCAF8, MAP3K21, TMEM209, WWC2, PIK3C3, FOXJ2, PUM1, ZNF490, WASL, SPDYA, GOSR1, CLPX, ZC3H13, CDK17, PANK1, MAP10, GPALPP1, USP46, TSLIG2, CCNT1, ZC3H6, BBX, ZNF654, TDG, HIVEP2, CDC14A, COX20, RSBN1L, CUL4B, EFCAB14, NUP43, NAT1, GUF1, ALG10, ITGB1, ZFP91, ZXDA, RFXAP, NAA50, EEA1, RDX, PHACTR4, ELK3, TTC39B, KBTBD6, TMOD3, SUCLA2, HELQ, DACH1, ACLY, SLC46A3, CSRNP2, TAF8, RPAP3, TMPPE, LMLN, TMEM161B, ZNF770, LRRC58, RBBP5, PLEKHG1, ATP2B1, TTC17, TRPC1, IRS1, CFAP418, CBR4, SEC24A, ZNF800, ZNF383, SMC2, PLCB1, ARHGAP21, MALT1, SLC4A7, RFWD3, MAN1A2, SLC30A6, GZF1, RAB6A, ZNF724, ZNF397, GAPVD1, RRN3, WRN, CEP76, UBL3, ZDBF2, EFR3A, ZNF235, HAUS2, PTER, JADE1, RALGAPA1, BRWD1, TM7SF3, GPR171, SOCS7, TAF2, RALGPS2, ZNF207, AFDN, TANC2, EPS15, SAXO6, SH3BGRL, ZNF484, SFT2D2, ATF1, INTS6, SLC19A2, RBM18, ITGA4, HMGCS1, MYNN, SPON1, CYBRD1, ACBD5, THAP1, AP1AR, SPIN3, TNKS, SKIC3, SPTY2D1, CCP110, CRBN, DCAF10, GLS, ZNF451, GPR34, RTKN2, RASA2, SMAD4, FEM1B, GOLPH3, MON2, SLC60A2, PPARGC1B, RC3H2, ZFHX3, ZKSCAN8, CD47, FAM117B, ZNF229, NR2C2, ZNF184, DIPK2A, TBC1D15, AP4E1, SETDB2, TAF1L, ZDHHC17, DESI2, ROCK1, KRABD5, GTPBP8, DHX36, AGPS, GTF2H2C, HECTD1, MED23, LCLAT1, CANX, ZFYVE26, PAXBP1, L2HGDH, KLF9, CILK1, ERLIN2, SOCS5, CDC40, RASGEF1B, PTGER4, SYNJ2BP, TENM1, ALDH6A1, SPRING1, NCAPD3, TCEANC2, PEX13, VPS36, MTDH, LRRC40, MED14, LEMD3, ZNF189, ZMYM2, ZFP30, PHLDB2, CRYBG3, IPO11, CD226, AGPAT5, ARMCX3, SNX16, TSC22D2, TMF1, ALG10B, SLMAP, REV1, PMAIP1, TMEM128, RBM15, KRIT1, CD164, EYA3, RNF138, MRPL19, ZNF562, PPWD1, SMARCA5, NPHP3, BPTF, ZC3HAV1L, TBC1D23, SNX4, TCHP, GDAP1, CCNT2, ZNF75D, ETV3, ADSS2, CSNK2A3, GTF2A1, JAK1, GPATCH11, NAV1, ULK2, LCOR, ZNF714, ZNF507, AQR, NCOR1, VPS50, SLC25A36, TVP23B, SEC23IP, STK4, ZCCHC7, ADAT1, CHD1, RAP1B, BTLA, CEP57, ZFX, SDE2, RPS6KC1, KIAA0586, RPRD1B, UGT8, THAP2, ZCCHC9, RBM44, TRIP11, IMPACT, HEATR6, DIAPH2, TMED5, THAP5, PLEKHA5, DCLRE1A, HDIP1, SYNJ1, ZKSCAN7, HNRNPLL, PIGW, KLHL28, REST, KLHL15, PBRM1, SPRTN, SLC30A7, MTRR, PBX3, SENP6, ZNF449, ARHGAP5, XPNPEP3, DNAJB14, KMT5B, POGLUT3, ARHGAP18, RLF, FBXO30, PPP3CB, CASTOR2, PLAA, STK17B, CLIP4, ZNF273, CPED1, CDC73, MAN2A1, ZNF81, TBC1D12, TMED7, ARAP2, ZBTB11, LRCH3, YPEL2, ZNF776, ZBTB1, KIAA1586, ACTR8, PSIP1, SETX, MAP3K1, ENTPD7, RAB39B, TMEM87B, PUS7L, USPL1, ICE2, SLC30A4, RIF1, PYROXD1, TNFSF8, PPM1K, LRRC8B, RECQL, SEC24B, ZMPSTE24, HNRNPDL, MED13L, RBM12, MIER3, PGAP1, ATAD1, ALCAM, KLHL7, ZNF431, USP7, WDR35, NBEA, SLC25A24, RSBN1, TTL, VPS13D, PDS5B, TASOR2, GPR63, GMCL1, PRKCE, TAPT1, TMED8, CREB1, ZCCHC4, HELB, QRICH1, RNF2, ZNF501, F2R, OTUD6B, TAOK3, IKZF2, TCERG1, GPATCH2, TLR10, MTMR6, DHX33, ZNF24, ZNF148, PRMT3, POLH, CDC42SE2, SLC7A1, HAUS6, ZNF136, TCF4, ERO1B, ORC2, SRGAP2C, RBM12B, TSEN15, ARIH1, NAA15, ZNF708, KLF10, ZBED6, RBM43, SMC4, CCDC6, RBMXL1, APP, RDH10, POLR2B, EMB, ZNF791, ZNF417, PARD6B, RFX7, EPB41, IKZF1, PIK3CB, ACVR1C, HOMER1, NIPA1, ARPP19, TTF2, SOX5, LATS1, UBXN2A, ZMYND8, IL6ST, PPP4R3B, DOP1B, ARMC1, ZNF684, PDPK1, ACVR2B, ZKSCAN1, SC5D, POLK, ARL5B, MTMR9, VKORC1L1, TP53BP2, PTPN11, NR2C1, RPE, DEK, QNG1, PPIL4, POLR2M, RBL2, TSPYL4, DHX29, ZDHHC13, MEF2C, NBPF9, SSBP2, KRR1, RNF14, C5orf22, DOP1A, LONP2, FUBP1, ZC3H12C, YOD1, UGCG, EOGT, MTCL2, RPS6KB1, ZBED3, MINDY2, ZNF366, MAGI3, PAPOLG, TRDMT1, THAP9
Column: 41590_2019_347_MOESM3_ESM.xlsx-Gene_symbols-m1_b

Genes (1173): C15orf61, PYM1, TMEM53, ABCF3, CFAP298, SLX9, HDAC11, STOML1, ZSWIM3, EBNA1BP2, AIP, LHPP, PSMA7, POP7, PQBP1, AAMDC, UBE2Z, SLC29A3, SWI5, APH1A, TSPAN17, F8A1, PLEKHF1, ARL2, ZDHHC24, STOML2, MRPL11, TSFM, EMC10, GNPDA1, NDUFA11, ERCC1, WDR18, FAM53A, ARPC5L, ZNF581, RPS27L, AAMP, CRIP1, MCAT, RTCB, DTD1, NDUFB10, AHCY, HNRNPUL2, LENG9, PLAAT3, BNIP1, GNB1L, NDUFB2, GID8, TMEM150A, FAHD1, HSD11B1L, CLEC11A, CELA1, TXNL4A, SDF2L1, PDZD11, MYDGF, NDUFA8, PRDX4, TPRN, FEN1, DNPEP, NDUFAF3, PRDX1, ARFRP1, NRF1, BRF2, KDELR1, SPATC1L, MRPL41, PPM1G, PLAAT4, PEX14, MRM3, ARMC6, BEX3, FNDC10, RBM14, NAA10, EIF3K, IGBP1, COPS9, TMEM229B, ZNF32, THAP4, UQCR10, GADD45GIP1, GNG3, MLST8, MAF1, RPL39L, AAAS, UQCRC1, APTX, COX14, PAQR7, PNKD, COMT, LTB, RNF113A, ORAI1, SHPK, HINT2, CBY1, ST3GAL3, FDXR, CISD3, TOMM22, NTAQ1, PRR5, NDUFS7, FN3KRP, TRADD, POLR1H, ADCK1, VPS33A, SNUPN, DDT, CSRP1, RNPEPL1, ANKRD39, BLCAP, MRPL10, ALKBH5, RPP38, SMDT1, LSM4, DHRS1, SELENOH, DNAJC30, TUBA1C, CSKMT, MRPL27, KAT5, ROMO1, XRCC1, SRPRB, NUDT2, DDX23, RNASEH2C, RCC1L, HDDC3, EBPL, CLN6, ICAM2, AMFR, ELP5, MPV17, TXN2, MRPL37, ZNF622, B4GALT3, P2RX5, UCHL3, SLC48A1, SMIM26, CCR10, PRADC1, NOC4L, ZNF517, CCDC124, TMEM101, UQCRH, HEXIM2, NTMT1, SMS, RP9, FXYD5, VAT1, PEX39, NDUFAB1, LRRC23, MRPL22, CIB2, TFPT, CERS4, ZDHHC4, PEMT, ATP1A1, ILRUN, MYL5, DLGAP3, POLE4, ATP5MC1, BORCS6, UBL4A, COX6C, RPS19BP1, EMC6, CCDC107, HIRA, PI4K2A, PEX6, CLTA, ZNF511, SLC27A1, HLA-DPB1, KATNA1, VOPP1, CCDC61, MPV17L2, HAX1, VPREB3, GPAA1, PITHD1, EPHX1, ITGB1BP1, MCRS1, NDUFAF8, ZNF691, COMMD4, SRP68, JUND, MED9, PSMC5, NDUFA13, MRPL14, CCDC86, GSTP1, MALSU1, CIAPIN1, MOB2, AATF, SWSAP1, DPP7, MED18, MRPL16, CTU1, HSPBP1, RNASEH2A, ZPR1, DOLK, EBP, EMC8, POLR2G, AP1S1, RPS24, EEFSEC, ATPAF2, PLCD1, TMEM160, PSMB6, CTNNBL1, CLEC10A, ALG1, SIL1, CKS2, ASB13, HDGFL2, KHK, COA3, S100A10, PIN4, RITA1, ANAPC15, RTL8A, C19orf73, SPECC1L, SPRYD3, EIF5A, VPS4A, ATP5MF, GLMP, ABCF1, RAE1, ZNF688, PDCD2L, OCEL1, SMIM7, VPS72, MYG1, MIF, SLC3A2, COQ5, CD74, PSMC3, NHERF2, WDR83, CRELD2, NTHL1, RPL26L1, LRRC41, SMKR1, NDUFA9, ZNRF1, TIMM23, ZSWIM7, RRP36, PSPN, ACOT2, GALE, ATP5IF1, PPP1R14B, ATP6V1F, MRPS18A, NDUFC1, SLC35A4, SPAG7, NBL1, HNRNPAB, DYNLL1, FLAD1, NAXE, REEP6, EZR, PARK7, ZDHHC1, MAN1B1, PIH1D1, TOMM40, PNP, MRPL52, SPINDOC, YIF1A, UQCC4, ZNF771, FAU, FBXW5, TSPAN33, BBLN, CIAO2B, TIMM13, ANKRD37, MON1A, RNF121, RNF25, UBE2Q1, CCNQ, TOMM7, SRRD, ZNF219, FRG1, ADAT3, RAB34, APRT, RNPS1, EMC9, TMEM208, LSM7, COXFA4, FIBP, SHISA8, PPP1R7, THOC3, ANTKMT, PTPMT1, IFI27L1, ATP5F1D, RYR1, MOSPD3, MBLAC1, HMG20B, MT1F, EIF3D, PNPO, PSMB5, NUDT14, STX8, NACA, TBCA, ALDH16A1, MRPL15, RBX1, HDHD5, COPS6, HCN2, SNRPB, MCRIP2, SLC35B1, KYAT1, DNAJB2, ATP5MC2, CBR1, SURF6, TMUB1, DPM3, THOC6, PWWP2B, RPS12, SLC50A1, SENP3, NCBP2AS2, FAM50A, HNRNPCL1, RNF7, GNGT2, MED10, REX1BD, GTF3C5, MEA1, HNRNPL, PDE6G, URM1, SDHAF4, ATP5ME, FITM1, ACTL10, HIKESHI, NHP2, SND1, METTL13, PTMA, CHTOP, PTDSS2, ECH1, LMNA, SURF2, STIP1, NGDN, TMEM187, TOE1, TMEM38A, MRPL43, MRPL54, CALM3, RCC1, ABCF2, SSR2, TMSB10, DHRS4L2, POLR2L, POLR3K, SPSB2, CD320, SLC52A2, MAP2K5, CD151, PPP2R1A, YIF1B, NME1, ADRM1, NDUFS5, IMMT, RETREG3, ETHE1, SEM1, KARS1, TTI2, EMD, RCE1, CDC37, BCL7B, CCDC167, TAF6L, MISP3, TMEM81, DGCR6L, ATP5F1B, IDH2, SPINT2, GPATCH4, C19orf53, RTRAF, DHPS, PBDC1, NDUFAF2, NDUFA6, PDRG1, UBAC2, CNFN, MYL6B, AP4M1, DHRS4, NOP16, TCEA2, MBD3, CUEDC2, PUSL1, MRPL17, FTSJ3, NDUFA3, MLYCD, SMIM20, CKB, FMC1, DMAC2, SNRPA, PAXX, SLC25A6, SNRPF, RABGGTA, LSM2, PTRHD1, TACO1, SRM, MRPL24, SUMF2, HADHA, ACADS, CHCHD10, RANBP1, HLA-DRA, SMARCB1, PES1, LRRC20, ZNF672, UROD, THG1L, ENSA, C8orf82, CHST12, CARHSP1, WDR53, PGLYRP2, COX17, FBXW9, COQ9, LGMN, PTGES2, DCXR, TEX264, ADI1, RPUSD3, TRNAU1AP, CITED4, DCTN5, RPUSD1, TUBB, MRPL51, PRKCZ, POLR3GL, NSDHL, KLHDC3, EIF3G, PPIB, FDFT1, LENG1, FOXRED1, MAGOH, RRP7A, MRPS5, ZNF593, CHTF8, MICOS13, SELENOW, BANF1, STING1, DNAL4, BYSL, RMND5B, EXT2, ZNF768, RPL36AL, EDF1, CLPP, NDUFB7, CHMP6, SGF29, B3GALT6, ERP29, TIMM50, GPKOW, ZDHHC16, TIMMDC1, CALR, TPPP3, EMP3, DOHH, SYS1, C16orf86, CHCHD5, ALG3, SPPL3, WRAP53, TMEM102, HRAS, STAP2, RRS1, CD4, GPATCH3, C1orf216, DDX49, TRAPPC2B, PHB2, COX4I1, TMEM147, POLR2I, CCDC137, NECAP2, SMG9, TNFRSF18, EIF2B4, GPR25, CD99, CHAD, KCTD17, GMDS, MRPS7, ATAD3A, XRCC6, ZSWIM9, PHETA1, NDUFB9, NUTF2, FBXL15, ETV2, CFAP184, R3HCC1, MRPS23, OXA1L, MRPS34, MRPS11, ZRSR2, RPP25, TMEM9, CHID1, CREB3, MRPS15, PARVB, MRPL55, QDPR, BTF3, ZNRD2, MRPL21, ADA, ZNF784, YJU2, IDH3G, NME4, MANF, YARS1, TSR3, MTFP1, RUSC1, PCBD1, PSMD7, SLC35B2, GTF3C6, MRPL58, NASP, ABT1, SURF4, ATP5MC3, TMEM109, TBC1D7, PDLIM1, TGIF2, PRR7, FIS1, SLC25A19, NUDT1, PSMB2, ZNF16, TMEM258, AHSA1, OGG1, NMB, COPZ1, UBXN1, TOP1MT, RPS15, DDRGK1, LRRC42, PEDS1, UBE2T, NELFE, CMC2, SDHAF1, DNAJC17, LIMS2, PUF60, PDCD1, APOBEC3C, TCEAL4, DUT, UQCRFS1, COMMD7, HDDC2, G6PC3, RPL22L1, WDR70, EVA1C, SYCE1L, DNAJC7, VAMP8, SLC27A4, FAM174C, AKR7A2, CIAO3, MEX3D, FKBP2, GPN1, TOR3A, RPS9, FEM1A, NDUFB8, BABAM1, TMEM161A, HLA-DMA, SNRPD3, PELI3, ZCCHC17, UCK2, MLH1, TPRA1, ACP5, ARMC5, TMEM121, RGS10, PSMD8, ARHGEF19, MAPK11, SPHK2, ACAA2, RABEPK, GIMAP1, NOL7, CCDC22, SAC3D1, SGTA, RPN2, RNF26, CENPB, PGAP2, MRPL40, MPND, SF3B5, INO80C, MRPL2, PEPD, COA4, RPL18A, SLC25A5, MRPL20, INKA1, NABP2, NDUFS8, FBXO10, PEX16, ATP5PD, DUS2, PARS2, FADD, PSMG3, TPGS1, FUNDC2, RPS11, MRPS18B, SNRPC, CD72, MVD, MMP17, SSNA1, PTRH2, ITPA, NUDT18, TIMM22, LYRM9, NHERF1, GFER, SEC13, THAP3, CRYL1, CHCHD1, B4GALT7, DNAJC8, HSPB1, EEF1AKMT1, MIF4GD, SDHAF2, DOLPP1, TMSB4X, ADISSP, GSTZ1, RHOC, DALRD3, TMEM238, MED19, MRGBP, HINFP, BOLA3, COPRS, DRG1, UQCRHL, AKIP1, UTP14A, GCHFR, MZT2A, PARD6A, GPX4, GMPPA, HMGCL, ALKBH3, RPL28, TRIR, SLC25A10, UCP2, NBDY, ACOT13, COMTD1, TMX2, AVEN, HYI, PBXIP1, SLC10A3, CCDC12, FLYWCH2, AGAP3, CMTM7, SLC35H1, MRPL47, ALYREF, KTI12, LCMT1, DCPS, HCFC1R1, FAM43A, RNF187, HCST, SLIRP, JAGN1, TUFM, PARL, CCDC85B, AKR1A1, METTL1, ALDH4A1, IGFBP4, RNFT2, PAFAH1B3, PRPF31, PCCB, TMEM214, SERPINH1, FUOM, BAIAP2, BOP1, MRM2, SEC61B, ZNF576, SZRD1, CCDC51, NUBP2, ECE2, COMMD3, SNRNP25, METTL26, ATG101, UQCC3, UQCRQ, TOMM34, MGMT, CETN2, CHLSN, ASTN2, PTDSS1, RBM42, TEDC1, NAT14, ENHO, NR2F6, UBE2S, LAG3, SNAPC2, LAGE3, ZNF394, CCHCR1, DOK7, DHDDS, LYSET, POP4, COX10, PINX1, STUB1, THAP8, FARSA, AIMP2, DBI, CIB1, FAAP20, GPR132, C14orf93, PMVK, MIEF2, MDH2, TRAPPC4, SMAGP, ATP5PF, DEAF1, TRMT112, GEMIN6, DPAGT1, COX7C, PNPLA4, ZNF629, ENDOG, CFDP1, CBX8, NUBP1, CHCHD2, ALKBH7, PSMD2, TMED9, TBC1D13, SLC39A3, SNF8, HNRNPM, PPDPF, SFXN4, PIN1, ARHGEF5, HSD17B10, IFT52, MPG, HENMT1, SLC35D2, YIPF2, SHLD1, UQCC5, SELENOS, TOMM40L, DGUOK, SERPINF2, STK32C, RBMX2, POLR2E, ZNF358, SMARCD2, UFC1, SIVA1, KRT10, COX6A1, MED27, UQCRB, IFI27L2, ZNF444, NUDT16L1, EIF2B2, MAPKAP1, NFU1, SEC61A1, ERGIC3, MT1X, ZP3, TMCO4, ACD, MTLN, GATB, PFDN2, COPS3, VDAC3, SCAMP3, PLEKHA4, SNX8, TMEM141, CDK5, SLC61A1, HIGD2A, DAD1, EMC4, GNA11, QPRT, UBE2L3, DDX39A, VKORC1, PSMB7, NME3, PSMC4, RPS10, NUDT8, SRI, P4HB, PFDN1, GPS1, PTPA, EIF4H, AAR2, MRFAP1, EPOP, EMG1, NACA2, CNP, SLC39A7, SLC25A3, CZIB, MRPL57, EIF6, SMPD1, MRPS2, HMGA1, ILF2, GSS, CHRNB1, DYNC2I2, MRPS33, FOXJ1, NENF, TUT1, ZNF579, IDH3B, ISOC2, TMEM39B, PC, ATP5MG, TIMM10, HLA-DMB, LSM6, C12orf43, MORN2, NUDC, SSBP4, PRPSAP1, NSUN5, ACOT7, PAAF1, NAGLU, NAGPA, SLC33A2, DTYMK, GHDC, DNAJB1, C8orf33, HSCB, ANAPC7, C11orf24, ANP32B, ECHS1, RPA2, FAM110A, PAOX, METRN, PDE6D, PRX, PIGT, NDUFB4, CKS1B, ATRAID, PFDN6, APEX2, BABAM2, CHAF1A, GPSM1, HMOX2, ZNF830, CYB5D2, CCDC71, INTS5, EIF2S2, CAMTA1, DTNB, VAMP2, RPP25L, PHB1, EFNB1, ECI1, NDUFS3, EIF3I, BUD13, NDUFS6, CCDC32, GINS3, CDK2AP2, PTGIR, ERCC5, PLIN2, CPSF4, FAM234A, ISCA2, B3GAT3, WDR25, TMEM138, MGST3, ZNF428, BCL2L12, CCT7, UCK1, KEAP1, BCL7C, COA8, FKBP4, ANAPC11, PCGF1, C1orf50, CUTC, SNU13, ANKRD54, NSMCE1, KRABD3, COX5A, TSR2, EIF2B3, SCAMP2, ATP5F1A, COMMD1, OXLD1, RHEBL1, YDJC, EEF1D, CPTP, TMEM129, PTRH1, CTNNBIP1, DDX41, STX18, RPL39, PSMA5, EIF5AL1, MRPS12, LMAN2L, RNF126, FDPS, H1-10, EFNA3, SNRPG, TSTD1, HAUS8, EIPR1, PDIA3, APOL3, IFT43, USP39, EXOSC1, CENPX, ZNF174, RPL26, CNPY2, RHBDD3, AIFM1, MRPL34, UBOX5, PDAP1, MED26, C1orf35, VPS33B, HES6, MRPS21, TMEM256, POLR3C, ETFB, TRPV2, PMM1, NDUFV3, PREB, TMEM186, POLR1D, TXNRD2, SLC2A8, MRPL36, TM7SF2, CYC1, HDAC3, MCRIP1, PHPT1, H2AX, DYNLRB1, VCF2, ZNF446, CHST14, RUVBL2, RFC2, C1orf122, ZNHIT2, TERF2IP, ENO1, MRPL12, ZNHIT3, NDUFB11, EIF4A3, PFN1, SSR4, SMIM12, GTF2E2, SLC25A1, ATP5PO, C1orf56, DOK2, TSSC4, EEF2KMT, SERPINB6, ZNF821
Column: 41590_2019_347_MOESM3_ESM.xlsx-Gene_symbols-m2_b

Genes (299): KCTD7, CRAMP1, OVGP1, FAM219B, TRIM3, CNTNAP1, CACNB1, MC1R, ADGRB1, NBPF15, VIPR1, SEC31B, WDR27, GALT, METTL3, WDR73, LCN12, SRSF5, LYSMD4, ARRDC5, MYH3, LAT, VAMP1, KCNAB3, NXF1, EFHC1, SLC26A11, ERMN, DCUN1D2, PLA2G6, FLYWCH1, PRSS53, TSPAN32, APBB3, DNAH1, LUC7L, MAN2C1, CFAP70, POFUT2, TRIM66, TEKTIP1, ACAD8, NDST2, AKAP8, TSPOAP1, JMJD7-PLA2G4B, LASP1NB, MAP3K12, PLA2G4B, GIGYF1, ZDHHC11B, RELL2, CRYGS, MYO18A, SLC23A3, PHC1, MSH5, PRPF3, NFATC2IP, DDX39B, FUS, RPP21, TBC1D20, GSDMB, C2orf92, ZNF266, SUPT7L, FCRL2, MSS51, C21orf58, PRRT2, FANCD2, NISCH, SFSWAP, CACNA1F, MEGF6, RPL36A, NEURL4, SLC22A17, RHPN1, KLRK1, TOM1L2, PLSCR3, CHMP4A, MRNIP, SLC45A3, GSTM2, SRSF2, ENGASE, CLK2, SLFN13, GET4, MRPL38, DCAF8, PAN2, LBHD1, AARSD1, CACNB3, ULK3, RABL2A, ABCC5, SLC25A45, ECHDC2, KCNIP2, ZNF862, TMEM120B, ZMIZ2, ROBO3, UBAP1L, SETD6, CCDC9B, NIPSNAP3B, CCNL2, LEAP2, AGAP6, ZNF606, VEGFA, ZNF211, QRICH2, ALS2CL, EZH1, WDR97, FGFRL1, ALKBH6, SNRPA1, TTC31, TTC16, ADAT2, AMT, GNRH1, ZDHHC11, POLG2, SLC17A9, TPCN1, COL11A2, LY6G5B, DDX55, EME2, ZNF251, ASIC3, PIAS3, ANKRD10, TTC34, CPT1B, NEIL1, SECISBP2, ABCB6, SLC6A16, PNMA3, HMBOX1, MAPK8IP3, WDR90, VPS52, STARD9, SCLY, NLRP1, GPS2, BACC1, NOXA1, POMT2, GPC2, PPP2R3B, PIGL, SUGP2, ZNF548, CCDC154, MSANTD2, CAPRIN2, RIC3, HCN3, PILRB, LENG8, ADM5, CCDC180, SGSM2, CYTH2, LTO1, PRDM15, KLHL17, MZF1, QSOX2, IL11RA, CES4A, SNX15, OTUD7A, ANKZF1, ODAD1, CBLN3, SRSF7, OTUD3, TAF1C, ZNF785, SUSD2, ATAT1, SPEG, SYNE4, GOLGA8A, ENO3, KIZ, MTG1, STRADA, ZNF514, C1QTNF6, TTLL3, HDC, CDK20, P4HTM, TPM2, RCCD1, L3MBTL1, KSR1, PIGG, PATL2, FLCN, DLEC1, SH2B1, CORO6, IFT27, TMEM63A, CUL9, AKAP17A, VMAC, AGBL2, KCNC4, TNPO2, CDH23, FHIP2B, SCNN1D, METTL17, CALML6, CENATAC, ADHFE1, PTCH2, MYO19, STK36, TGFB3, LZTR1, PSMC1, UNKL, PPP1R3E, DFFB, RABL2B, SLC37A4, PAM16, AMY2B, MTRF1, ITGA10, KIFC2, GOLGA8B, TMEM143, NUDT17, KRTCAP2, TUBGCP6, PNN, ZBTB40, NRBP2, HDAC6, ARHGAP33, NICN1, ANKLE2, EGFL8, WDR91, OGFOD2, DNASE1, NPHP4, C11orf21, TGM1, PABPC1L, ZNF169, DNHD1, PLCH2, GABBR1, MYO15B, SLC4A8, RNF207, TCTN1, DPH1, TIGD1, SPNS1, FLT3LG, USP35, TAS2R4, IKBKB, MRI1, HEMK1, PLXNA3, CFAP44, ERP27, SLC25A35, CILP, UNC5CL, SP140L, WBP1, IL18BP, STX1B, SRSF6, TOP3B, SETD4, DNMT3A
Column: 41590_2019_347_MOESM3_ESM.xlsx-Gene_symbols-m3_b

Genes (269): AUP1, HSF4, TMEM86B, PNKP, TNFRSF14, SLC25A29, CRTC2, GFOD2, HDAC10, DAPK2, TCAP, HLA-F, RHBDL1, MDK, EWSR1, RNF215, COL9A2, SLC26A6, SNORC, REC8, SOFU1, UBA7, FAM209A, CDK16, UFD1, LMF2, GCNA, LRRC46, SNRNP70, LMBR1L, PARP6, RAPSN, SULT1A2, COL18A1, HAUS7, NFKBID, CLDN9, DPEP3, FAM193B, BRICD5, ARMH1, CLDND2, CDK11A, ZNF276, DCAF15, PHYKPL, DELE1, IZUMO4, IP6K2, CHRNA10, SIRT7, SLC25A34, PDE1B, INO80E, CAMKK1, S100A13, NECAB2, TEX22, SPACDR, SLC25A14, NADSYN1, OSGEP, IQCN, SAXO4, TAGLN, ACAP1, MEF2B, CEACAM19, ELMO3, STARD3, TNNT3, TRAPPC12, ATG4B, EFEMP2, ATF7-NPFF, PLEKHG3, LCAT, GCM1, ZNF839, MICALL2, SFXN3, RXRB, SAP30BP, METTL25B, RER1, SAFB2, RAB37, WDR45, COG4, PABPN1, MST1, SSH3, TRIM39, LIME1, PDLIM2, FCHSD1, ZNF316, HTRA2, KCTD13, EEPD1, ELMOD3, RHOT2, CNIH2, RNASEK, WASHC1, UAP1L1, TEPSIN, FBXL8, IGFLR1, METTL22, LRWD1, PGGHG, CYP2D6, ZFTRAF1, NUP85, CARD19, RDH16, EGLN2, IFFO1, PRR14, MAMDC4, ARL16, CLASRP, TMEM80, ARHGAP4, ATP2A1, GDPD5, VPS16, PTP4A3, TMEM79, TRIM41, CTSK, PSD4, LIN37, SLC67A1, ZBTB48, PPP1R12C, UCN, C8orf58, MIB2, SIGLEC10, ZNF18, DPEP2, CLCN7, AKT1, TMEM259, CLN3, HARS2, C2CD2L, MNMIP1, BNIPL, DHX16, ATP8B3, MUS81, ACADVL, TFAP2E, TNNI2, CHRNE, FAAH, DND1, CDK5RAP3, DGAT1, CXorf65, NDOR1, HOOK2, CFAP119, THBS3, AP5Z1, PAQR6, PPM1N, F12, RHOB, BGLAP, CLDN15, FUZ, HMGN2, TIGD3, RNF166, INPP5A, SELENOO, WFIKKN1, TMEM175, YJEFN3, SAP25, TP53INP2, ITGA7, HEXD, DNASE1L2, HDAC7, MAP1LC3A, ZFPL1, TMCO6, SKIC2, WRAP73, TBCC, ZNF513, SGSH, ISL2, NOL12, SPSB3, POLD4, GLYCTK, SLC8B1, DCST2, UBXN11, ZMYND10, TBX19, ZGPAT, VENTX, MADCAM1, OTUD5, GNMT, ZFYVE27, NPEPL1, ZNF692, PGAM2, EXOC3, SPACA6, SPAG8, WHR1, ACAD10, GSDMD, TREX1, CFAP45, TRAPPC14, DBN1, SPOCD1, PLK3, CYTH1, LETM2, KCNK7, AMPD2, CCDC159, SLC25A28, CRABP2, FAM209B, TMEM253, CHKB, RBM6, STK11IP, FAM229A, CCDC24, ARL6IP4, PGAP6, PCOLCE, SPNS2, HSD3B7, TNK2, BAIAP3, ABCA7, YJU2B, CCDC88B, MTCH1, PHKG2, DRC12, ARHGEF1, MTFR1L, ARRDC1, PIP4P1, AP1G2, AGER, CRACR2B, KLC1, PCP2, C1QTNF12, PROCA1, CEL, AKAP8L, TNFRSF12A
Column: 41590_2019_347_MOESM3_ESM.xlsx-Gene_symbols-m4_b

Paper: PMC6472965 (part 11 of 12)
